Source: Rummagene, which extracts columns of genes from supplementary tables. Genes are given as human symbols even where the study used another organism, and not in the table's order.

Genes (5): LAMP5, KLF2, LDHA, GAPDH, IRF4
Column: 41388_2025_3513_MOESM2_ESM.docx-3-Gene

Paper: PMC12436159
